Source: Rummagene, which extracts columns of genes from supplementary tables. Genes are given as human symbols even where the study used another organism, and not in the table's order.

Genes (7): LIF CCL27 CCL7 CSF1 IL3 KITLG MIF
Column: v1.xml-Table_4-Covariate

Paper: PMC3117018
